Paper: PMC12333044
Gene lists read by software from the paper's tables and supplementary files (Rummagene). Names were converted to human gene symbols, whatever the organism studied; row order is not kept.

Column: NIHMS2099547-supplement-2.xlsx-Sheet1-Unnamed_2
Genes (1448): AARSD1, ABCA1, ABCA13, ABCA6, ABCA8, ABCA9, ABCB4, ABCB8, ABCD1, ABCD3, ABHD14A, ABHD17A, ABHD17B, ABHD17C, ABI2, ACAD8, ACADL, ACADVL, ACAP1, ACAT1, ACBD6, ACO1, ACOT7, ACOX3, ACP6, ACSF2, ACSL3, ACSL4, ACSL5, ACTR3B, ACTR3C, ACY3, ADA2, ADAMTS10, ADAMTS3, ADAMTS9, ADCY2, ADGRA2, ADGRG3, ADM, ADO, ADRA1A, ADRB3, AEN, AFAP1L1, AGO2, AGPS, AGRN, AHCYL2, AK5, AK7, AKR1B1, AKT2, ALCAM, ALDH1B1, ALDH3A1, ALDH3B1, ALG13, AMACR, AMDHD2, AMER2, ANGPT2, ANGPTL2, ANGPTL4, ANKH, ANKRD13A, ANKRD39, ANKS1B, ANLN, ANO10, ANO5, ANXA11, ANXA2, ANXA4, AP1S3, AP3M2, AP5S1, APEX2, APIP, APLN, APOBEC2, APOD, AQP1, ARB2A, ARFIP2, ARHGAP4, ARHGEF18, ARID4A, ARL4A, ARL6IP5, ARMC1, ARMH3, ARRB1, ARVCF, AS3MT, ASB7, ASCC2, ASCL2, ASH1L, ASIC2, ASL, ASMT, ATL1, ATP1A1, ATP1A4, ATP1B3, ATP2A2, ATP2B4, ATP5ME, ATP6V0A2, ATP6V0E2, ATP9B, ATXN1, AVP, AVPR1A, B3GLCT, B3GNT2, B4GALT2, B4GALT6, BABAM2, BACE2, BAG5, BAIAP2, BCAN, BCL11B, BCL2, BCL2L13, BDH2, BDNF, BHLHE23, BIN2, BIRC7, BLNK, BMI1, BMP2, BMP7, BMP8A, BMP8B, BMPR1A, BMPR1B, BMPR2, BNIP2, BOC, BOK, BPGM, BRD2, BRICD5, BRINP1, BRINP2, BRINP3, BRMS1, BRMS1L, BSCL2, BTBD7, C10orf53, C1QL3, C5orf22, C8orf34, C9orf85, CA10, CA8, CABP2, CACNA1A, CACNA1C, CACNA1D, CACNA2D1, CACNG2, CACNG6, CACNG7, CACNG8, CADM1, CADM2, CALCB, CALCOCO1, CALHM5, CALHM6, CALU, CALY, CAMK2B, CAMK2G, CAMKK1, CAPN11, CAPN14, CAPN2, CAPN3, CAPNS2, CARS1, CASP2, CASP9, CASQ1, CBLN1, CBS, CCBE1, CCDC106, CCDC146, CCDC28A, CCDC85A, CCDC93, CCL1, CCL25, CCNA1, CCND2, CCNDBP1, CD226, CD27, CD79A, CD99, CDC27, CDC42BPA, CDC42EP4, CDC42SE2, CDC50A, CDH10, CDH11, CDH23, CDH7, CDIPT, CDK14, CDR2L, CELA1, CELF1, CELF3, CELF4, CELF5, CEP112, CEP131, CEPT1, CFAP58, CFP, CHAT, CHCHD4, CHCHD6, CHFR, CHMP4B, CHMP7, CHRNB3, CHST2, CHTOP, CHUK, CISD2, CISH, CITED2, CLASP1, CLCA1, CLDN19, CLDN5, CLGN, CLN8, CLOCK, CLVS2, CLYBL, CMBL, CMYA5, CNN1, CNOT4, CNOT8, CNRIP1, CNTN5, CNTNAP2, COA8, COG3, COL11A1, COL18A1, COL8A2, COMMD9, COMTD1, COQ4, COQ8A, CORO1C, COX18, CPA2, CPLANE2, CPLX4, CPM, CPVL, CREB3L2, CRH, CRHBP, CRIM1, CRIP2, CRIPT, CRMP1, CRTC1, CRY1, CTBP2, CTDNEP1, CTNNA2, CTSL, CTSV, CTSZ, CUEDC2, CXCR3, CYP1A1, CYP1A2, CYP27A1, CYRIA, CYTH1, DAB1, DACH1, DALRD3, DAPK1, DAZ1, DAZ2, DAZ3, DAZ4, DAZL, DBP, DBX1, DCLK1, DCT, DCTN1, DCTN4, DDI1, DDI2, DDX1, DDX4, DECR1, DEF8, DENR, DES, DESI2, DFFA, DGCR8, DHCR7, DHFR, DHFR2, DHODH, DHRS1, DHRS2, DHRS9, DHX38, DIAPH3, DICER1, DIPK1A, DIRAS1, DISC1, DLGAP1, DLX5, DLX6, DMAC2L, DMBX1, DMRT1, DNAI2, DNAL1, DNMT3A, DNPEP, DNTT, DOCK11, DOCK5, DOK6, DPH1, DPY19L1, DPY19L2, DPYD, DPYSL4, DPYSL5, DRC11, DRD2, DRD3, DRD4, DRGX, DSCAM, DTWD1, DUSP19, DUSP8, DYDC1, DYDC2, DYNLL2, EBF2, EBF3, EBPL, ECE2, ECT2, EFCAB11, EFEMP1, EFHD2, EFNA5, EGFR, EGR4, EHD2, EHD3, EI24, EIF4EBP2, ELMO1, ELOVL2, ELOVL4, ELOVL6, ELP2, EMB, EMP3, EN1, ENAH, ENKUR, ENTPD8, EPDR1, EPHB2, EPHB4, EPOR, ERICH3, ERP44, ESAM, ESM1, ESPN, ETS1, ETV1, EVX1, EVX2, EXOC3L4, EXOC4, EZR, F13A1, F13B, F2RL1, F3, FAABTP, FABP1, FAM117B, FAM162B, FAM184B, FAM20B, FAM219A, FAM3C, FAM43B, FAM78A, FANCD2, FANCF, FARSA, FAT3, FBP2, FBXL5, FBXL7, FBXO8, FCER1G, FDFT1, FEZ1, FGF13, FGF14, FGF18, FGF20, FGF6, FLII, FLOT1, FLRT2, FLT4, FMNL3, FNDC3B, FOSL2, FOXA1, FOXF2, FOXI1, FOXN3, FOXO1, FOXO6, FOXP2, FRMD6, FSTL1, FUBP3, FUOM, FUT8, FXYD6, FZD10, FZD3, GABBR2, GABRB2, GADD45A, GALNS, GALT, GAPDH, GATA3, GATAD2B, GATC, GC, GCDH, GCG, GCH1, GDNF, GFRA2, GGPS1, GINS1, GIT2, GLA, GLB1L, GLCCI1, GLCE, GLIPR2, GLIS3, GLMN, GLRA1, GLTP, GNAQ, GNB3, GNB5, GNG3, GNG7, GOLIM4, GOT1, GPAT2, GPC1, GPC3, GPHN, GPI, GPR183, GPR34, GPR37, GPX3, GPX5, GPX8, GRAP, GRAP2, GRAPL, GRHPR, GRIA3, GRIA4, GRID2IP, GRIN1, GRIP1, GRIP2, GRIPAP1, GRM5, GRM8, GRPEL2, GSG1L, GSX1, GTF3A, GTPBP1, GUCA1C, GULP1, H1-6, H1-8, HABP4, HACD2, HADHA, HAPLN3, HCLS1, HCRT, HCRTR2, HDAC11, HDHD2, HEATR6, HECW1, HERC3, HERPUD1, HES3, HGD, HIF1A, HIF1AN, HIP1R, HLX, HMBOX1, HNF1B, HNF4G, HOGA1, HOMER1, HOXC13, HOXC6, HOXD4, HOXD9, HPCAL4, HPS1, HS6ST1, HSBP1L1, HSD17B8, HSPA8, HTATIP2, HTR2B, HTR5A, HVCN1, ICAM3, IDE, IFIT1, IFIT1B, IFIT2, IFIT3, IFIT5, IGFBP2, IGFBP3, IGFBP6, IGSF11, IGSF21, IGSF22, IGSF5, IHH, IL15, IL1RAPL2, IL4I1, IMPA2, IMPDH1, INPP4A, INSIG2, INSM1, INVS, IQCH, IRAK4, IRF2BP2, IRS2, IRX1, IRX2, IRX3, IRX4, IRX5, IRX6, ISG15, IST1, ITCH, ITGA2B, ITGA3, ITGA9, ITGB1, IYD, JAG2, JAK1, JMJD7, JUN, KAZALD1, KCND2, KCND3, KCNG1, KCNH2, KCNH4, KCNK10, KCNMB2, KCNQ2, KCNS3, KCTD9, KDM4B, KDM5B, KIF3B, KIF5A, KIFAP3, KIRREL1, KIT, KIZ, KLHDC10, KLHDC2, KLHL18, KLHL20, KLHL21, KLHL4, KMO, KRT19, KTN1, L2HGDH, L3MBTL3, LAP3, LBX1, LBX2, LCN1, LCN10, LCN12, LCN15, LCN2, LCN6, LCN8, LCN9, LCNL1, LCP2, LENEP, LGALS2, LGALSL, LGMN, LHFPL3, LHX4, LIN28B, LIN7A, LIN7C, LMAN2, LMO1, LMO7, LMX1B, LNPEP, LNPK, LNX2, LOX, LPCAT2, LPGAT1, LRFN1, LRFN3, LRP2, LRRC3, LRRC4, LRRFIP2, LSM14B, LSM4, LTB4R, LTBR, M6PR, MACROH2A2, MAD1L1, MAFA, MAFB, MAFG, MAGI3, MAGT1, MAN1A2, MAN2B1, MAOB, MAP2K7, MAP4K5, MAPRE1, MAPRE3, MARK3, MCCC1, MDH1, MECP2, MEF2A, MEF2B, MEIS2, MESP1, MESP2, METTL15, MFGE8, MFSD2A, MFSD6L, MGAT4B, MGST3, MICALL2, MIMS2, MIP, MIPOL1, MITF, MKX, MLLT3, MLST8, MMAB, MMP2, MOB3A, MOCS1, MORN4, MPDU1, MRE11, MRM1, MS4A1, MS4A10, MS4A13, MS4A14, MS4A15, MS4A18, MS4A2, MS4A5, MS4A6A, MS4A6E, MS4A7, MSI2, MTERF2, MTFR1, MTHFR, MTMR10, MTMR11, MTMR7, MTOR, MTX2, MTX3, MVK, MYBPC3, MYBPH, MYCN, MYF5, MYF6, MYO1F, MYOM2, MYOZ1, NABP1, NADSYN1, NALCN, NAPA, NAPG, NAXE, NBAS, NBEA, NCAM2, NCF4, NCOR2, NCR3, NDRG1, NDRG3, NDUFAF5, NDUFV1, NECTIN2, NEK7, NEO1, NEUROD4, NEUROD6, NFE2L2, NFIX, NKAIN2, NKX1-1, NKX1-2, NKX3-2, NKX6-1, NLGN2, NLK, NNT, NOAZFP, NOG, NOSTRIN, NOTCH4, NPB, NPEPL1, NPHS1, NPM2, NPW, NPY2R, NR0B1, NR1D1, NR2C2AP, NR2E1, NR4A2, NR4A3, NRBP2, NRG2, NRGN, NRN1, NRP2, NRSN1, NSG2, NSUN2, NTN1, NTRK3, NUDCD1, NUDT14, NUDT16, NUDT16L1, NUDT19, NUP155, NUP160, NXPH1, NXPH2, OBP2A, OBP2B, OCSTAMP, OGFOD3, OLFM2, OLIG1, OLIG2, OPCML, OPN4, ORAI2, OSBP, OSBPL6, OTP, OXGR1, OXR1, OXT, P2RX1, P2RX4, PADI1, PADI2, PADI3, PADI4, PADI6, PAEP, PALM3, PAPPA, PARD3B, PARK7, PARVG, PATJ, PAWR, PAX2, PAX3, PAX5, PAX6, PAX7, PBK, PC, PCBP3, PCDH10, PCDH15, PCDH17, PCDH18, PCDH7, PCID2, PCMTD1, PCOLCE2, PCP4, PCSK1, PCYT1B, PDE10A, PDE6C, PDGFA, PDGFRA, PDIA5, PDLIM5, PDSS2, PDZK1, PEX11B, PEX11G, PEX19, PFKFB2, PFKFB3, PGGHG, PGK1, PGK2, PGLS, PGM2, PGP, PGR, PHB2, PHEX, PHF2, PHGDH, PHLDA3, PHOX2B, PI15, PI4KA, PIAS4, PICK1, PIGK, PIGS, PIK3CD, PIP4K2A, PIP4K2C, PIP5K1B, PIP5K1C, PIPOX, PIR, PKD2, PKIB, PKM, PLA2G6, PLCG1, PLCH2, PLD6, PLPBP, PLPPR5, PLXNA4, PMEL, PMPCA, PMVK, PNOC, POMGNT1, POMZP3, PORCN, POU6F1, PPARA, PPFIA2, PPFIBP1, PPP1R13L, PPP1R37, PPP1R42, PRDM12, PRDM13, PRDM8, PRDX3, PRKAG2, PRKAR1B, PRKCB, PRKCH, PRMT3, PRMT8, PROC, PROM1, PROX1, PRPH2, PRRC2A, PRRX1, PRTFDC1, PTCHD4, PTER, PTF1A, PTGER1, PTGR2, PTGS1, PTH1R, PTP4A2, PTPN11, PTPN13, PTPN2, PTPRA, PTPRD, PTPRN, PTPRU, PVR, PWP2, PXMP2, PXYLP1, PYCR1, PYCR2, PYGL, QTMAN, R3HDM4, RAB18, RAB36, RAB3A, RAB3D, RAB40C, RAB5C, RAB6B, RAB8A, RAD51B, RAI14, RALA, RALGPS1, RALY, RAP1B, RASA4, RASA4B, RASSF4, RBKS, RBM7, RBMS3, RBP4, RBPJ, RCBTB1, RCVRN, RDH8, REEP5, REG1A, REG1B, REG3A, REG3G, RFTN2, RFX1, RFXANK, RFXAP, RGS2, RGS6, RGS7, RHCE, RHD, RHOQ, RIC8B, RIMS3, RIPK2, RIPOR2, RIPOR3, RIT1, RLN3, RND3, RNF114, RNF150, RNF34, ROBO1, ROBO2, ROCK1, ROGDI, RPGR, RPP25, RPRML, RRAS, RTN2, RTN3, RTN4R, RTN4RL2, RUNX1, RUNX1T1, RUNX2, RUNX3, RXFP1, SAA1, SAA2, SAA4, SACM1L, SAMD10, SAMM50, SARDH, SARM1, SAT2, SC5D, SCAPER, SCCPDH, SCHIP1, SCN3B, SDCBP2, SDF2, SDHD, SEC23A, SEMA5A, SEMA6B, SEMA6C, SERINC1, SERP1, SERPINF2, SESN1, SETD3, SFN, SFT2D3, SFXN4, SGCD, SGSH, SGTA, SH3BGRL3, SH3GL3, SH3GLB2, SHFL, SHISA3, SHISA8, SHMT1, SHMT2, SHOX, SHOX2, SIAE, SIGMAR1, SIPA1L2, SIRT3, SIX1, SIX2, SIX3, SIX5, SIX6, SLC12A8, SLC17A1, SLC17A2, SLC17A3, SLC17A4, SLC17A5, SLC17A6, SLC18B1, SLC1A2, SLC22A1, SLC22A10, SLC22A11, SLC22A12, SLC22A14, SLC22A24, SLC22A25, SLC22A3, SLC22A4, SLC22A5, SLC22A6, SLC22A9, SLC24A4, SLC24A5, SLC25A11, SLC25A21, SLC25A26, SLC25A29, SLC26A11, SLC26A5, SLC30A4, SLC30A9, SLC35B3, SLC35G2, SLC37A4, SLC38A11, SLC39A9, SLC4A1, SLC4A2, SLC4A3, SLC5A6, SLC60A1, SLC66A3, SLC6A1, SLC6A6, SLC6A8, SLC9B1, SLC9B2, SLCO2B1, SLIT1, SLIT3, SLK, SMAD3, SMAGP, SMARCA1, SMCR8, SMOC1, SMPDL3A, SMYD1, SMYD2, SMYD3, SNAP23, SNAP25, SNAPIN, SNCG, SNTG2, SNX1, SNX17, SNX24, SNX5, SNX7, SNX9, SOAT2, SOCS3, SOCS4, SOX1, SOX14, SOX21, SP3, SP7, SP9, SPAG7, SPAG9, SPATA17, SPHKAP, SPIN1, SPIN2A, SPIN2B, SPIN3, SPIN4, SPON1, SPR, SPRYD3, SPSB3, SRC, SREBF1, SRGAP1, SST, ST6GAL2, ST8SIA2, ST8SIA4, STAG2, STAM2, STAMBP, STARD10, STAT3, STC1, STEAP4, STK17A, STK24, STK38, STK38L, STMN2, STT3B, STUM, STX17, STXBP1, STXBP5, SULT1A1, SULT1A2, SULT1A3, SULT1A4, SULT1E1, SULT2A1, SUPT3H, SUSD4, SV2C, SYCP1, SYK, SYNGAP1, SYNGR1, SYT1, SYT11, SYT7, TACC3, TACR3, TAF6, TAL2, TANGO2, TANK, TARBP2, TAS1R2, TAS1R3, TAX1BP1, TBC1D19, TBC1D5, TBP, TBPL2, TBX15, TBX18, TBX20, TBX5, TCF12, TCN2, TCP11L1, TDO2, TDRD10, TECPR2, TECTB, TENM4, TENT2, TESC, TET3, TFAP2B, TFAP2D, TFAP2E, TFB1M, TFCP2L1, TFDP1, TFE3, TFRC, TGFB1, TGM2, THAP4, THNSL2, THOC2, TIGIT, TKTL2, TLCD1, TLCD2, TLCD3B, TLN1, TLR2, TM2D1, TMEFF2, TMEM102, TMEM126A, TMEM126B, TMEM161A, TMEM170A, TMEM182, TMEM200A, TMEM205, TMEM209, TMEM244, TMEM263, TMEM266, TMEM35A, TMEM38A, TMEM51, TMEM97, TMPRSS2, TMX3, TNFRSF10A, TNFRSF10B, TNFRSF10C, TNFRSF10D, TNFRSF11A, TNFRSF14, TNFRSF18, TNFRSF1B, TNFRSF25, TNFRSF4, TNFRSF8, TNMD, TNNT2, TNNT3, TNR, TOB1, TOR4A, TOX2, TP53BP1, TP53BP2, TP73, TPI1, TPP1, TPRA1, TRAPPC4, TRDMT1, TRIM23, TRIM62, TRIM9, TRIP4, TRMT2A, TRPA1, TRPC4, TRPV4, TSC2, TSPAN11, TSPAN12, TSPO2, TTC27, TTYH2, TUBA3C, TUBA3D, TUBA3E, TUSC3, TWF2, TWIST2, TWSG1, TXLNA, TXLNB, TXNRD2, TYRP1, UBAC2, UBE2D3, UBE2F, UBE2H, UBL7, UBP1, UBR7, UCP1, UGT1A10, UGT1A3, UGT1A4, UGT1A5, UGT1A6, UGT1A7, UGT1A8, UGT1A9, UGT2A1, UGT2A2, UGT2A3, UGT2B10, UGT2B11, UGT2B15, UGT2B17, UGT2B28, UGT2B4, UGT2B7, UGT3A1, UNC13A, UNC5D, UNCX, UNK, UPF3A, UQCC2, USP37, UST, VAMP4, VASN, VASP, VAV3, VCL, VDAC3, VEGFC, VEPH1, VGLL2, VIL1, VIM, VLDLR, VPS26B, VPS50, VPS54, VPS8, VSTM2L, VTI1A, VWA8, VWC2, WASF2, WEE2, WNT10A, WNT11, WNT4, WRAP73, WT1, XKR5, XPNPEP2, XPR1, XRN2, YJEFN3, YWHAG, YWHAH, YWHAQ, ZAP70, ZBTB20, ZC3H7B, ZC3HC1, ZDHHC20, ZDHHC6, ZFAND4, ZFP36, ZFP36L1, ZFPM2, ZGLP1, ZIC5, ZMYND19, ZNF212, ZNF326, ZNF385B, ZNF395, ZNF513, ZNF662, ZNF667, ZNF671, ZNF783, ZNF804A, ZP3, ZPLD1

Column: NIHMS2099547-supplement-2.xlsx-Sheet1-Unnamed_3
Genes (245): AARSD1, ACOT7, ACY3, AEN, AK5, AMER2, ANLN, ARHGAP4, ARRB1, ASCL2, ASIC2, BAIAP2, BCL11B, BHLHE23, BIRC7, BMP7, BOK, BRINP1, BRINP2, C8orf34, CA10, CACNA1A, CACNG2, CALCB, CAPN11, CBLN1, CBS, CCL1, CCL25, CCNA1, CCND2, CD79A, CDH11, CDH7, CELF3, CELF4, CHAT, CHRNB3, CHST2, CLDN19, CLGN, CNTN5, COL11A1, COL18A1, CPA2, CRH, CRMP1, CTSV, CXCR3, DAPK1, DBX1, DHFR, DHRS2, DIAPH3, DISC1, DLGAP1, DMBX1, DNAI2, DOCK5, DPY19L2, DPYSL4, DPYSL5, DRC11, DRD2, DRD4, DRGX, DSCAM, DYDC2, ECT2, EFHD2, EFNA5, EGR4, ELMO1, ELOVL2, ENTPD8, EPHB2, ESM1, ESPN, ETV1, EVX2, EXOC3L4, F2RL1, FANCD2, FAT3, FBXL7, FOXI1, GINS1, GNB3, GNG3, GRIN1, GRIP1, GRM8, GSG1L, HCRT, HES3, HIP1R, HNF1B, HOXC13, HTR2B, HTR5A, IGFBP2, IGSF21, IGSF5, IL1RAPL2, IL4I1, INSM1, IRX1, IRX2, IRX4, KCND3, KCNG1, KCNH2, KCNH4, KCNK10, KCNQ2, KIF5A, KMO, LCN1, LCN15, LCN9, LHFPL3, LIN28B, LMX1B, LRRC4, MFSD2A, MIP, MS4A1, MTMR7, MYCN, NALCN, NEUROD4, NKX1-1, NPB, NPW, NR0B1, NRBP2, NRN1, NRSN1, NTRK3, NXPH1, NXPH2, OBP2A, OLIG1, OLIG2, ORAI2, OTP, P2RX1, PALM3, PAX2, PAX5, PBK, PCBP3, PCDH15, PCDH17, PCDH7, PCP4, PCSK1, PCYT1B, PDZK1, PHGDH, PHOX2B, PIPOX, PKIB, PLCH2, PLPPR5, PNOC, PPFIA2, PRDM12, PRDM13, PRKAR1B, PRMT8, PROM1, PTCHD4, PTPRD, PTPRN, RASSF4, RGS7, RIMS3, ROBO2, RPRML, RTN4R, RUNX1, RUNX2, RXFP1, SARDH, SEMA5A, SEMA6B, SHMT2, SIX3, SIX6, SLC12A8, SLC24A4, SLC24A5, SLC25A29, SLC4A3, SLIT1, SNAP25, SNTG2, SOX1, SOX14, SPHKAP, SPIN4, SPON1, SRC, SRGAP1, SST, ST6GAL2, ST8SIA2, STMN2, SUPT3H, SYT7, TACC3, TDO2, TENM4, TET3, TFAP2B, TFAP2D, TFAP2E, TFCP2L1, TKTL2, TLCD1, TMEM244, TMEM51, TMEM97, TNFRSF10B, TNFRSF18, TNNT2, TOX2, TP73, TRIM62, TRPA1, TRPV4, TSPAN12, TUSC3, UGT2B7, UNC13A, UNCX, VASP, VAV3, VIM, VSTM2L, WNT10A, XKR5, ZGLP1, ZNF804A
